Paper: PMC6030770
Source: Rummagene, which extracts columns of genes from supplementary tables. Genes are given as human symbols even where the study used another organism, and not in the table's order.

Column: ntnov02p0271.nxml--Isoenzymes
Caption: Kit with gDNA Eraser (Takara Bio Inc., Shiga, Japan), the cDNA was synthesized from **1**  Primers used for Real-time qPCRGAPDHCYP1B1CYP19A1CYP17A1CYP11A1CYP11B2
Genes (6): CYP11A1, CYP11B2, CYP17A1, CYP19A1, CYP1B1, GAPDH
